Source: Rummagene, which extracts columns of genes from supplementary tables. Genes are given as human symbols even where the study used another organism, and not in the table's order.

Genes (8): YWHAZ, PPIA, PGK1, ACTB, SFTPB, SFTPD, SFTPC, HPRT1
Column: cells-10-00849.nxml--Gene
Caption: for target genes (surfactant proteins) and housekeeping genes were designed from the NCBI database (**Table 4**)  qRT-PCR primer sequences and optimal primer concentrations for housekeeping genes and genes of interestACTBHPRT1YWHAZPGK1RpPo1PPIASP-ASP-BSP-CSP-D

Paper: PMC8070179
